Paper: PMC10279411
Gene lists read by software from the paper's tables and supplementary files (Rummagene). Names were converted to human gene symbols, whatever the organism studied; row order is not kept.

Column: v1.xml-Table_1-Gene
Genes (67): ACE, ANXA1, ANXA2, ARG2, ARHGAP45, ATF3, AURKA, BAD, BAX, BRD4, CBR1, CCNA2, CCR7, CD177, CDCA3, CDCA7L, CDKN1A, CKAP2, CKB, DDB2, ERBB2, FDXR, FOXM1, GADD45A, GBP2, GDF15, GLUL, GNLY, GZMA, GZMH, HERC5, IDH3B, IGF1R, KIF20A, KIT, KLRF1, LGALS1, MCL1, MDM2, MMP9, MPL, MYD88, NCR3, NFKBIA, NKG7, NNMT, PCNA, POU2AF1, PPP3CC, PRF1, PSRC1, PTPN1, RALB, RNASE3, SH2D1A, SLC25A51, STAT4, TFPI, TNFSF4, TP53, VSIG4, WLS, WNT3, XIAP, XPC, XRCC1, ZAP70
